Paper: PMC11069512
Source: Rummagene, which extracts columns of genes from supplementary tables. Genes are given as human symbols even where the study used another organism, and not in the table's order.

Column: 41537_2024_466_MOESM1_ESM.docx-0-Unnamed_0
Genes (58): ABCG2 ACTA2 CCN2 CD163 CHI3L2 COL1A1 COL1A2 COL27A1 COL3A1 COL4A1 COL4A2 COL5A1 COL6A3 COL7A1 COL8A1 CX3CR1 DLK1 DPP4 DRD3 ECE1 FCGR3A FKBP5 FLT1 FLT4 FN1 GLRA2 HAVCR2 ICAM1 IFITM3 IL1R1 ITGA5 ITGA8 ITGA9 ITGB4 ITGB8 LAMA2 LAMA5 MYH11 MYL9 P2RY12 P2RY13 PDYN PENK S100A4 SERPINA1 SERPINA3 SHISA2 SLC13A5 SOCS3 TGFB2 TGM2 THY1 TIMP1 TMEM119 TTR VEGFA VIM VPS11

Column: 41537_2024_466_MOESM2_ESM.docx-0-GeneID
Genes (668): A2M ABCA6 ABCG2 ACKR1 ACKR3 ACSL5 ACTA2 ACVRL1 ADAMTS1 ADAMTS8 ADAMTS9 ADAP1 ADCY2 ADGRL4 ADM AEBP1 AHCYL1 AKAP5 ALDH1L1 ALDH1L2 ALDH4A1 ALPL ANGPT2 ANGPTL4 ANKRD37 ANKRD66 ANKUB1 ANO6 ANXA1 ANXA2 ANXA3 APLNR APOD APOL6 APOLD1 AQP1 ARHGAP20 ARHGAP39 ARL4D ARPP21 ARRDC3 ASAP3 ATF3 ATOH8 B3GALT2 B3GLCT B3GNT2 B3GNT9 BACE2 BAG3 BCL6 BEST1 BGN BLNK BOP1 BRINP2 BRINP3 C10orf105 C1QA C1QB C1QC C1R C1RL C1S C1orf87 C2orf80 C4B C6orf141 C7 CA14 CALB1 CALB2 CALCOCO2 CAMK1G CAPS CAPSL CASP7 CAV2 CBFB CBLN4 CCDC122 CCDC141 CCDC144A CCDC170 CCDC180 CCN1 CCN2 CCN3 CD14 CD163 CD44 CD93 CDH10 CDH12 CDH23 CDH5 CDH9 CDHR3 CDKN1A CDRT4 CEBPB CELSR1 CFAP161 CFAP276 CFAP299 CFAP74 CFB CFH CFI CHI3L1 CHI3L2 CHST3 CHST6 CIBAR2 CIMIP2B CIMIP6 CLIC1 CLIC6 CNN3 CNR1 COCH COL14A1 COL1A1 COL1A2 COL27A1 COL3A1 COL4A1 COL4A2 COL5A1 COL6A3 COL7A1 COL8A1 COL9A2 COL9A3 COLEC12 CP CPXM2 CREG2 CRIP1 CRISPLD2 CRTC1 CRYM CRYZ CSF1 CSF2RA CSPG4 CSPG5 CSRP2 CTSH CX3CR1 CYB5R2 CYP1B1 CYP4F11 CYP4F3 DACH2 DCN DDIT4 DDR2 DENND3 DEPP1 DGKG DHRS3 DIRAS2 DIRAS3 DNAH3 DNAH5 DNAI2 DNAI3 DNAJB1 DRC1 DRD3 DSG2 DTNA DTX3L DYDC2 DYSF ECE1 ECEL1 ECT2L EDN1 EDNRB EEIG2 EFNA1 EHD2 ELAVL2 ELAVL4 ELOVL7 EML3 EMP1 EMP2 ENC1 ENG ENPEP ENTPD2 EOLA1 EPB41L4B EPCIP EPHB2 ERBB2 ERG ETV5 ETV6 F11R F13A1 F3 F5 FA2H FABP3 FAM107A FAM153A FAM171A2 FAM81B FAT2 FBLN5 FCGBP FCGR2A FCGR3A FGF11 FGF2 FGFRL1 FILIP1L FKBP11 FKBP5 FLNA FLNC FLRT3 FLT1 FLT4 FN1 FNDC9 FRMPD3 FSTL1 FSTL3 GABRA3 GABRA5 GADD45A GADD45B GALNT15 GAP43 GAREM2 GASK1A GBP1 GBP2 GDA GGT5 GJB1 GJC2 GLIPR1 GLIS3 GLRA2 GLRB GLRX GMNN GMPR GPD1 GPNMB GPR101 GPR176 GPR6 GPR85 GRIN3A GRM3 GYG2 GYS1 H2BC18 HBA2 HBB HCLS1 HCN1 HDAC7 HELB HIF3A HILPDA HK2 HMGB2 HMOX1 HOMER1 HSD17B6 HSF4 HSPA1B HSPB1 HSPB8 HSPG2 HTR2A HTR2C HUNK HVCN1 ICAM1 ICAM2 IFI16 IFI6 IFITM1 IFITM2 IFITM3 IGF1 IGF2 IGFBP2 IGFBP4 IGFBP5 IGFBP7 IGSF6 IGSF9B IL1R1 IL4R IRAG1 IRAK3 ITGA5 ITGA8 ITGA9 ITGB4 ITGB8 ITPKB ITPKC JAK3 KCNC2 KCNE4 KCNJ11 KCNV1 KCTD4 KHDRBS2 KIAA0040 KIF19 KL KLF15 KLF6 KLF9 LACC1 LAMA2 LAMA5 LANCL3 LBH LCA5L LCP1 LDAF1 LDLR LGALS3 LGI4 LHFPL1 LIMK2 LMNTD1 LMOD1 LMTK1 LONRF3 LOX LPAR3 LPIN3 LPL LRFN4 LRP2BP LRRC32 LRRC55 LRRC74B LRRN3 LTBP2 LTBP4 LTF LYVE1 LYZ MAK MAN1A1 MAN1C1 MAOA MAOB MAP3K8 MARCHF10 MARCHF3 MCL1 MET MFGE8 MGAT4C MGP MGST1 MIDN MMD MORN5 MOXD1 MPEG1 MT1M MT1X MT2A MTHFD2 MTMR11 MUSK MVP MYCBPAP MYH11 MYL9 MYLK3 MYO5B MYOF MYOZ3 NAMPT NAV2 NDN NEDD9 NEFM NFIC NFIL3 NFKBIA NIBAN1 NKX6-2 NLGN4Y NLRC5 NNAT NPFFR1 NPL NQO1 NR4A3 NREP NRN1 NSG2 NTS NUDT11 NUP62CL NUPR1 ODAD1 OGN OLFM1 OLR1 OPRK1 OSBPL11 OSMR OTOF OTULINL OXTR P2RY1 P2RY12 P2RY13 P4HA1 P4HA2 PAPSS2 PCDH17 PCDHGA12 PCDHGA7 PCSK1 PCSK1N PDK1 PDK4 PDP1 PDPN PDYN PDZD2 PECAM1 PEG3 PENK PGM2L1 PIANP PIM1 PLA2G7 PLA2R1 PLAAT4 PLAGL2 PLCD1 PLCE1 PLD4 PLIN2 PLIN3 PLK2 PLK3 PLP2 PLPPR1 PLSCR1 PPDPF PPL PPP1R15A PPP1R3B PPP4R4 PRELP PRKCH PRKX PRSS12 PRSS23 PRSS35 PSRC1 PTN PTPRU PXDC1 PXN PYGL PYGM RAB13 RAB27B RAMP3 RASD1 RASL12 RASSF4 RELL1 RFLNB RFTN1 RFX4 RGS1 RGS2 RGS8 RHBDF2 RHPN2 RIT2 RMI1 RNASE4 RNASET2 RNF128 RNF144B RNF19A RORC RXFP1 RXRG S100A10 S100A6 S1PR3 SAMD4A SAMHD1 SAXO4 SBNO2 SCARA3 SCG2 SEC14L2 SEC24D SELL SELPLG SEMA3E SEMA3G SEMA4B SEPTIN9 SERPINA1 SERPINA3 SERPINB1 SERPINB9 SERPING1 SERPINH1 SERPINI1 SERTAD4 SFRP1 SGK1 SGMS2 SH3TC1 SHC1 SHISA2 SHISA6 SLC13A5 SLC14A1 SLC16A6 SLC24A4 SLC26A2 SLC27A3 SLC2A5 SLC32A1 SLC38A11 SLC38A5 SLC39A14 SLC44A3 SLC5A6 SLC5A7 SLC6A12 SLC7A14 SLC7A2 SLC7A5 SMIM45 SNED1 SOCS3 SOX9 SPATA18 SPHKAP SPOCK1 SPP1 SPRN SPTSSA SQOR SRGN SSTR2 ST6GALNAC5 STAB1 STARD8 STAT3 STEAP3 STK32A STOM STOML3 STON1 STX1A STYK1 SULT1C4 SUSD5 SV2B SVIL SYN3 SYNPR SYP SYT1 SYT4 SYT6 SYTL4 TAC1 TAGLN TAGLN2 TAGLN3 TAP1 TCF7L2 TESPA1 TGFB2 TGFBI TGM2 THBS1 THEMIS2 THNSL2 THSD4 TIMP1 TIPARP TLNRD1 TLR2 TM4SF1 TMBIM1 TMEM119 TMEM132E TMEM158 TMEM176A TMEM176B TMEM272 TMEM74 TMPRSS5 TNFRSF11B TNFRSF1A TNFRSF1B TNFSF10 TNS1 TOB1 TP53 TPST1 TRAF1 TRAM2 TRIM5 TRIM56 TRIP10 TRPC4 TSC22D3 TTC21A TTR TUBA1C TUBA4B TVP23C TVP23C-CDRT4 TXNIP TYMP UGT8 VEGFA VGF VGLL3 VIM VSIG4 VSIR VSNL1 VSTM2B VWA3B VWA7 VWC2 VWF WDR38 WIF1 WIPF3 WNT5A WWTR1 YBX3 ZBTB16 ZBTB7C ZFP36 ZFP36L1 ZFY ZNF189 ZSWIM7 ZYX

Column: 41537_2024_466_MOESM2_ESM.docx-0-GeneName
Genes (666): A2M ABCA6 ABCG2 ACKR1 ACKR3 ACSL5 ACTA2 ACVRL1 ADAMTS1 ADAMTS8 ADAMTS9 ADAP1 ADCY2 ADGRL4 ADM AEBP1 AHCYL1 AKAP5 ALDH1L1 ALDH1L2 ALDH4A1 ALPL ANGPT2 ANGPTL4 ANKRD37 ANKRD66 ANKUB1 ANO6 ANXA1 ANXA2 ANXA3 APLNR APOD APOL6 APOLD1 AQP1 ARHGAP20 ARHGAP39 ARL4D ARPP21 ARRDC3 ASAP3 ATF3 ATOH8 B3GALT2 B3GLCT B3GNT2 B3GNT9 BACE2 BAG3 BCL6 BEST1 BGN BLNK BOP1 BRINP2 BRINP3 C10orf105 C1QA C1QB C1QC C1R C1RL C1S C1orf87 C2orf80 C4B C6orf141 C7 CA14 CALB1 CALB2 CALCOCO2 CAMK1G CAPS CAPSL CASP7 CAV2 CBFB CBLN4 CCDC122 CCDC141 CCDC144A CCDC170 CCDC180 CCN1 CCN2 CD14 CD163 CD44 CD93 CDH10 CDH12 CDH23 CDH5 CDH9 CDHR3 CDKN1A CDRT4 CEBPB CELSR1 CFAP161 CFAP276 CFAP299 CFAP74 CFB CFH CFI CHI3L1 CHI3L2 CHST3 CHST6 CIBAR2 CIMIP2B CIMIP6 CLIC1 CLIC6 CNN3 CNR1 COCH COL14A1 COL1A1 COL1A2 COL27A1 COL3A1 COL4A1 COL4A2 COL5A1 COL6A3 COL7A1 COL8A1 COL9A2 COL9A3 COLEC12 CP CPXM2 CREG2 CRIP1 CRISPLD2 CRTC1 CRYM CRYZ CSF1 CSF2RA CSPG4 CSPG5 CSRP2 CTSH CX3CR1 CYB5R2 CYP1B1 CYP4F11 CYP4F3 DACH2 DCN DDIT4 DDR2 DENND3 DEPP1 DGKG DHRS3 DIRAS2 DIRAS3 DNAH3 DNAH5 DNAI2 DNAI3 DNAJB1 DRC1 DRD3 DSG2 DTNA DTX3L DYDC2 DYSF ECE1 ECEL1 ECT2L EDN1 EDNRB EEIG2 EFNA1 EHD2 ELAVL2 ELAVL4 ELOVL7 EML3 EMP1 EMP2 ENC1 ENG ENPEP ENTPD2 EOLA1 EPB41L4B EPCIP EPHB2 ERBB2 ERG ETV5 ETV6 F11R F13A1 F3 F5 FA2H FABP3 FAM107A FAM153A FAM171A2 FAM81B FAT2 FBLN5 FCGBP FCGR2A FCGR3A FGF11 FGF2 FGFRL1 FILIP1L FKBP11 FKBP5 FLNA FLNC FLRT3 FLT1 FLT4 FN1 FNDC9 FRMPD3 FSTL1 FSTL3 GABRA3 GABRA5 GADD45A GADD45B GALNT15 GAP43 GAREM2 GASK1A GBP1 GBP2 GDA GGT5 GJB1 GJC2 GLIPR1 GLIS3 GLRA2 GLRB GLRX GMNN GMPR GPD1 GPNMB GPR101 GPR176 GPR6 GPR85 GRIN3A GRM3 GYG2 GYS1 H2BC18 HBA2 HBB HCLS1 HCN1 HDAC7 HELB HIF3A HILPDA HK2 HMGB2 HMOX1 HOMER1 HSD17B6 HSF4 HSPA1B HSPB1 HSPB8 HSPG2 HTR2A HTR2C HUNK HVCN1 ICAM1 ICAM2 IFI16 IFI6 IFITM1 IFITM2 IFITM3 IGF1 IGF2 IGFBP2 IGFBP4 IGFBP5 IGFBP7 IGSF6 IGSF9B IL1R1 IL4R IRAG1 IRAK3 ITGA5 ITGA8 ITGA9 ITGB4 ITGB8 ITPKB ITPKC JAK3 KCNC2 KCNE4 KCNJ11 KCNV1 KCTD4 KHDRBS2 KIAA0040 KIF19 KL KLF15 KLF6 KLF9 LACC1 LAMA2 LAMA5 LANCL3 LBH LCA5L LCP1 LDAF1 LDLR LGALS3 LGI4 LHFPL1 LIMK2 LMNTD1 LMOD1 LMTK1 LONRF3 LOX LPAR3 LPIN3 LPL LRFN4 LRP2BP LRRC32 LRRC55 LRRC74B LRRN3 LTBP2 LTBP4 LTF LYVE1 LYZ MAK MAN1A1 MAN1C1 MAOA MAOB MAP3K8 MCL1 MET MFGE8 MGAT4C MGP MGST1 MIDN MMD MORN5 MOXD1 MPEG1 MT1M MT1X MT2A MTHFD2 MTMR11 MUSK MVP MYCBPAP MYH11 MYL9 MYLK3 MYO5B MYOF MYOZ3 NAMPT NAV2 NDN NEDD9 NEFM NFIC NFIL3 NFKBIA NIBAN1 NKAIN3 NKX6-2 NLGN4Y NLRC5 NNAT NPFFR1 NPL NQO1 NR4A3 NREP NRN1 NSG2 NTS NUDT11 NUP62CL NUPR1 ODAD1 OGN OLFM1 OLR1 OPRK1 OSBPL11 OSMR OTOF OTULINL OXTR P2RY1 P2RY12 P2RY13 P4HA1 P4HA2 PAPSS2 PCDH17 PCDHGA12 PCDHGA7 PCSK1 PCSK1N PDK1 PDK4 PDP1 PDPN PDYN PDZD2 PECAM1 PEG3 PENK PGM2L1 PIANP PIM1 PLA2G7 PLA2R1 PLAAT4 PLAGL2 PLCD1 PLCE1 PLD4 PLIN2 PLIN3 PLK2 PLK3 PLP2 PLSCR1 PPDPF PPL PPP1R15A PPP1R3B PPP4R4 PRELP PRKCH PRKX PRSS12 PRSS23 PRSS35 PSRC1 PTN PTPRU PXDC1 PXN PYGL PYGM RAB13 RAB27B RAMP3 RASD1 RASL12 RASSF4 RELL1 RFLNB RFTN1 RFX4 RGS1 RGS2 RGS8 RHBDF2 RHPN2 RIT2 RMI1 RNASE4 RNASET2 RNF128 RNF144B RNF19A RORC RXFP1 RXRG S100A10 S100A6 S1PR3 SAMD4A SAMHD1 SAXO4 SBNO2 SCARA3 SCG2 SEC14L2 SEC24D SELL SELPLG SEMA3E SEMA3G SEMA4B SEPTIN9 SERPINA1 SERPINA3 SERPINB1 SERPINB9 SERPING1 SERPINH1 SERPINI1 SERTAD4 SFRP1 SGK1 SGMS2 SH3TC1 SHC1 SHISA2 SHISA6 SLC13A5 SLC14A1 SLC16A6 SLC24A4 SLC26A2 SLC27A3 SLC2A5 SLC32A1 SLC38A11 SLC38A5 SLC39A14 SLC44A3 SLC5A6 SLC5A7 SLC6A12 SLC7A14 SLC7A2 SLC7A5 SMIM45 SNED1 SOCS3 SOD2 SOX9 SPATA18 SPHKAP SPOCK1 SPP1 SPRN SPTSSA SQOR SRGN SSTR2 ST6GALNAC5 STAB1 STARD8 STAT3 STEAP3 STK32A STOM STOML3 STON1 STX1A STYK1 SULT1C4 SUSD5 SV2B SVIL SYN3 SYNPR SYP SYT1 SYT4 SYT6 SYTL4 TAC1 TAGLN TAGLN2 TAGLN3 TAP1 TCF7L2 TESPA1 TGFB2 TGFBI TGM2 THBS1 THEMIS2 THNSL2 THSD4 TIMP1 TIPARP TLNRD1 TLR2 TM4SF1 TMBIM1 TMEM119 TMEM132E TMEM158 TMEM176A TMEM176B TMEM272 TMEM74 TMPRSS5 TNFRSF11B TNFRSF1A TNFRSF1B TNFSF10 TNS1 TOB1 TP53 TPST1 TRAF1 TRAM2 TRIM5 TRIM56 TRIP10 TRPC4 TSC22D3 TTC21A TTR TUBA1C TUBA4B TVP23C TVP23C-CDRT4 TXNIP TYMP UGT8 VEGFA VGF VGLL3 VIM VSIG4 VSIR VSNL1 VSTM2B VWA3B VWA7 VWC2 VWF WDR38 WIF1 WIPF3 WNT5A WWTR1 YBX3 ZBTB16 ZBTB7C ZFP36 ZFP36L1 ZFY ZNF189 ZSWIM7 ZYX

Column: 41537_2024_466_MOESM4_ESM.docx-0-Positive_Correlation
Genes (14): CCN2 COL1A1 COL1A2 COL27A1 COL3A1 COL4A1 COL4A2 COL5A1 COL6A3 COL7A1 COL8A1 FN1 TGFB2 TIMP1

Column: 41537_2024_466_MOESM5_ESM.docx-0-Positive_Correlation
Genes (8): ACTA2 ECE1 EDN1 FLT1 FLT4 MYH11 MYL9 VEGFA
